Paper: PMC5058651
Gene lists read by software from the paper's tables and supplementary files (Rummagene). Names were converted to human gene symbols, whatever the organism studied; row order is not kept.

Column: oncotarget-07-29901-s003.xlsx-SLC_fami_UP-Unnamed_0
Caption: methotrexate, prostaglandin E2, cationic amino acids-arginine, lysine and ornithine, and organic anion methotrexate, respectively (**Supplementary Table 3**)
Genes (40): SLC11A1, SLC12A5, SLC16A1, SLC16A3, SLC16A6, SLC17A9, SLC19A1, SLC1A3, SLC1A4, SLC20A1, SLC25A37, SLC25A43, SLC28A3, SLC2A1, SLC2A10, SLC2A3, SLC2A6, SLC30A10, SLC34A2, SLC35G2, SLC38A5, SLC43A3, SLC4A10, SLC52A1, SLC6A11, SLC6A15, SLC6A5, SLC6A7, SLC7A1, SLC7A11, SLC7A3, SLC7A5, SLC8A3, SLC9A7, SLC9B2, SLCO1A2, SLCO1B1, SLCO1B3, SLCO4A1, SLCO5A1

Column: oncotarget-07-29901-s003.xlsx-SLC_fami_UP-Supplementary_Table_3_SLC_family_genes_up-regulated_in_CDC_tumors_as_compared_to_matched_non-tumor_kidney_tissue
Caption: methotrexate, prostaglandin E2, cationic amino acids-arginine, lysine and ornithine, and organic anion methotrexate, respectively (**Supplementary Table 3**)
Genes (41): SLC11A1, SLC12A5, SLC16A1, SLC16A3, SLC16A6, SLC17A9, SLC19A1, SLC1A3, SLC1A4, SLC20A1, SLC25A37, SLC25A43, SLC28A3, SLC2A1, SLC2A10, SLC2A3, SLC2A6, SLC30A10, SLC34A2, SLC35G2, SLC38A5, SLC43A3, SLC4A10, SLC52A1, SLC6A11, SLC6A14, SLC6A15, SLC6A5, SLC6A7, SLC7A1, SLC7A11, SLC7A3, SLC7A5, SLC8A3, SLC9A7, SLC9B2, SLCO1A2, SLCO1B1, SLCO1B3, SLCO4A1, SLCO5A1

Column: oncotarget-07-29901-s001.xlsx-SupplementalTable1_SNV-Unnamed_0
Caption: landscape of genetic alterations in terms of somatic SNVs and INDELs (Figure 1a and **Supplementary Table 1**)
Genes (533): A2M, ABCA8, ABCC2, ABCE1, ABCG5, ABHD13, ABHD14A-ACY1, ABL1, ACAP3, ACE2, ADAM12, ADAM19, ADAM8, ADAMTS20, ADAMTS3, ADAMTSL3, ADCY8, ADGRB3, ADGRD1, ADGRL4, ADGRV1, ADORA2B, AGBL1, AGBL2, AGO2, AGR3, AHI1, AHNAK, AHNAK2, AKAP10, AKAP11, AKAP9, ALPK2, ANGPT2, ANK3, ANKFN1, ANKRD23, ANO7, APBA2, APOB, AQP12B, ARHGAP9, ARHGEF11, ARHGEF25, ARHGEF33, ARID5B, ASH1L, ASPA, ASXL3, ATG16L1, ATG2B, ATM, ATP10A, ATXN7, AZI2, B4GALNT4, BEST2, BHMT, BIVM, BKGD, C10orf88, C6orf58, CA10, CACNA1D, CACNA1E, CADM1, CALHM1, CASS4, CBFB, CCDC121, CCNB1IP1, CCR7, CD163L1, CD69, CDC42BPA, CDC5L, CDH8, CDH9, CDK5R1, CDYL2, CECR2, CHD8, CHD9, CHML, CIZ1, CLDN14, CNDP2, CNTD1, CNTNAP5, COL22A1, COL25A1, COL6A6, COLEC10, CPED1, CPSF3, CPXM2, CRBN, CREBBP, CRYBA4, CSGALNACT1, CSN2, CSRP3, CYBB, CYP2E1, CYRIB, CZIB, DACH1, DAPK1, DCC, DCLK3, DCST2, DDX60, DEFB116, DGKB, DIDO1, DIO2, DMBT1, DMXL2, DNAH1, DNAH2, DNAH7, DNAH9, DNAJC6, DOCK4, DPYSL4, DSPP, DYNC1H1, DYNC2H1, E2F3, EFHC2, EGFL6, EIF2S3, ELAPOR2, ELK1, EPB41L3, EPC1, EPHA8, EPHX2, EXD1, EXD3, EXOSC3, EYS, FAM124B, FAM47B, FAM47C, FBXL4, FBXO31, FBXO46, FCRL2, FHIP1B, FIBP, FIGNL1, FN3K, FNDC1, FNIP2, FOXA3, FOXG1, FOXR2, FRMPD4, FSIP2, FZD8, GABRB3, GAL3ST2, GAPDHS, GC, GCAT, GDA, GDF9, GDPD3, GDPD4, GINS3, GLIS2, GNMT, GPBP1L1, GPR85, GPRC5C, GRM1, GRM5, GTF3C3, H2AC17, H2BC21, HCLS1, HECTD1, HELQ, HHLA2, HMCN1, HMG20B, HNF4G, HTRA4, IGFL3, IHO1, IKZF1, IL16, IL17RA, IL7, INSYN2A, IQCB1, IQCK, ITGAX, ITGB1, ITGB8, ITSN1, JARID2, JPH1, KALRN, KCNH2, KCNH5, KCNT1, KDR, KIAA1210, KIAA1549L, KIF17, KIF1A, KIF27, KIRREL3, KLF9, KLHL42, KMT2A, KRAS, KRTAP25-1, LAMA2, LAYN, LCE1F, LGSN, LINS1, LMO7, LOXHD1, LPL, LRP1B, LRPAP1, LRRC4C, LRRC8C, LRRIQ1, LSM14B, LYST, MADD, MAGEA10, MAGEB4, MAGEB6, MAP1A, MAPK10, MAPKBP1, MAT2B, MCC, ME2, MED12, MFAP1, MFAP3L, MGLL, MICAL1, MICAL2, MIER1, MKRN3, MME, MMP12, MOB2, MOGAT2, MON2, MPDZ, MROH8, MROH9, MRPL11, MTCL2, MTERF3, MTM1, MTSS1, MTTP, MUC16, MYBPC3, MYH15, MYH7, MYL12B, MYO5B, MYO7B, MYOM3, MYT1L, NACA, NAGA, NANOS3, NBPF10, NCAM2, NCAPD3, NELFCD, NEMF, NF2, NFE2L3, NLRP12, NLRP4, NOC2L, NOP9, NPAP1, NPVF, NRP2, NRXN1, NUB1, NUBPL, NUDT13, NUP98, OAT, ODR4, OPHN1, OR10A6, OR10K1, OR11G2, OR13C3, OR1F1, OR2C3, OR2J2, OR2J3, OR2T2, OR2V2, OR4A16, OR4A5, OR4C15, OR4C6, OR4S1, OR51S1, OR52E8, OR52J3, OR5H15, OR8S1, ORC3, OSBP2, OSBPL11, OSMR, PACSIN2, PBX2, PCDH10, PCDHA2, PCDHA8, PCDHB12, PCLO, PCSK2, PDCD11, PDE11A, PDE1B, PDE4B, PEX5L, PGAP2, PGGT1B, PHEX, PI4K2B, PIK3C2G, PIWIL3, PKD1, PKD1L2, PLA2G4A, PLA2G6, PLXNB3, PLXND1, PNLIPRP3, PNPLA2, POLE, POTEF, PPDPFL, PPP1R3A, PPP2R3A, PPP2R5B, PPP4R1, PRAMEF12, PRDM1, PRICKLE3, PRKN, PRL, PRMT3, PRPSAP2, PRUNE2, PTCHD3, PTGS2, PTK2, PTK2B, PTPN13, PTPRD, PYM1, QRICH1, QRICH2, R3HDM1, RAB30, RAG1, RASAL1, RBBP4, RBM19, RELN, RIMS1, RIPK3, RNASE2, RNF2, RRP15, RYR2, S100Z, SCAPER, SCN3A, SCN7A, SCN9A, SDK1, SEMA3A, SERPINA9, SH3PXD2A, SHROOM3, SLAMF1, SLC10A6, SLC12A5, SLC15A3, SLC22A24, SLC25A31, SLC2A5, SLC35B2, SLC35B4, SLC35E1, SLC35G6, SLC38A11, SLC47A1, SLC4A4, SLC8A1, SLC9A6, SLF2, SLITRK3, SMAP1, SMARCA5, SMG1, SMG8, SNAI2, SNRPA, SNX1, SNX24, SORBS2, SORCS1, SORCS3, SORL1, SPATA31D1, SPATA33, SQLE, SS18, ST6GALNAC5, STARD10, STK36, SULF2, SULT1B1, SVEP1, SYNPO2, SYTL2, TACR1, TAGLN3, TAMM41, TBC1D28, TBX18, TCHP, TDRD5, TECRL, TENM1, TFAP2D, TGFB2, THBS4, THSD1, TLL1, TMCC2, TMEM126B, TMEM14C, TMEM62, TMPRSS11F, TNK2, TNPO1, TNXB, TOM1, TOP2A, TP53, TRANK1, TRDN, TRIM10, TRIM13, TRIM56, TRPA1, TRPC4, TRPM4, TSHZ2, TSR1, TTC21A, TTC39C, TTC5, TUBA3C, UBA6, UBE2G1, UBE2J1, UCK1, UMODL1, USH2A, USP19, USP53, VAPA, VAPB, VASH2, VAV3, VEZF1, VIT, VTCN1, VWDE, WDR27, WDR75, WDR81, WDR87, WNT5A, XIRP2, XYLB, YEATS2, YLPM1, YPEL2, YWHAQ, ZDHHC15, ZFP42, ZFP82, ZIC1, ZNF232, ZNF292, ZNF311, ZNF334, ZNF365, ZNF423, ZNF461, ZNF486, ZNF521, ZNF536, ZNF585A, ZNF596, ZNF641, ZNF665, ZNF676, ZNF727, ZNF780B, ZNF98, ZNRF4, ZPR1, ZSCAN4, ZWILCH

Column: oncotarget-07-29901-s001.xlsx-SupplementalTable1_INDEL-Unnamed_0
Caption: landscape of genetic alterations in terms of somatic SNVs and INDELs (Figure 1a and **Supplementary Table 1**)
Genes (20): BRWD1, CD96, CUL4B, CWF19L2, DLEC1, FAT1, FBXW7, FSIP2, HEPH, HHIPL2, IL1RAPL1, KIAA0319, KRT39, MACROH2A1, MEIOC, MYH7B, RAG1, RPS6KC1, ZC3H4, ZNF608

Column: oncotarget-07-29901-s004.xlsx-SLC_fam_down-Unnamed_0; oncotarget-07-29901-s004.xlsx-SLC_fam_down-Supplementary_Table_4_SLC_family_genes_down-regulated_in_CDC_tumors_as_compared_to_matched_non-tumor_kidney_tissue
Caption: change of −8.4 to 7.6 were SLC22A12, SLC5A12, SLC47A2, SLC22A6, and SLC12A1 (Figure 9, **Supplementary Table 4**)
Genes (95): NHERF1, SLC10A2, SLC12A1, SLC12A3, SLC12A6, SLC13A1, SLC13A2, SLC13A3, SLC15A1, SLC15A2, SLC16A12, SLC16A4, SLC16A9, SLC17A1, SLC17A3, SLC17A4, SLC1A1, SLC22A11, SLC22A12, SLC22A13, SLC22A17, SLC22A2, SLC22A24, SLC22A4, SLC22A5, SLC22A6, SLC22A7, SLC22A8, SLC23A3, SLC25A10, SLC25A11, SLC25A23, SLC25A25, SLC25A27, SLC25A30, SLC25A34, SLC25A4, SLC25A42, SLC25A48, SLC26A1, SLC26A4, SLC26A6, SLC26A7, SLC27A2, SLC28A1, SLC28A2, SLC2A11, SLC2A12, SLC2A13, SLC2A2, SLC2A9, SLC30A2, SLC34A1, SLC34A3, SLC35B4, SLC36A2, SLC37A4, SLC38A11, SLC38A4, SLC39A4, SLC39A5, SLC3A1, SLC43A2, SLC44A2, SLC44A3, SLC44A4, SLC47A1, SLC47A2, SLC4A1, SLC4A4, SLC4A9, SLC51A, SLC51B, SLC5A1, SLC5A10, SLC5A11, SLC5A12, SLC5A2, SLC5A8, SLC5A9, SLC6A12, SLC6A13, SLC6A18, SLC6A19, SLC6A8, SLC7A13, SLC7A7, SLC7A8, SLC7A9, SLC8A1, SLC9A2, SLC9A3, SLC9A4, SLCO2A1, SLCO4C1

Column: oncotarget-07-29901-s002.xlsx-SupplementalTable2_Focal_CNV-Unnamed_4; oncotarget-07-29901-s002.xlsx-SupplementTable2_CNV_results-Supplementary_Table_2_Somatic_copy_number_variations_CNV_of_seven_CDC_patients_using_SNP_array
Caption: loss of heterozygosity (LOH) in all samples, with a small number of focal SCNAs (**Supplementary Table 2**)
Genes (5): CDC5L, CDC6, CDC7, FBXW7, SEPTIN7
